Source: Rummagene, which extracts columns of genes from supplementary tables. Genes are given as human symbols even where the study used another organism, and not in the table's order.

Genes (14): B3GAT1 CD163 CD4 CD68 CD8A FOXP3 IL10 IL12A IL17A IL17F IL2 SOX11 TGFBR1 TGFBR2
Column: 12885_2021_7891_MOESM1_ESM.docx-0-Supplementary_table_1_Primary_antibodies_used_for_immunohistochemistry_in_this_study
Caption: block were selected to construct a tissue microarray (TMA). Core fragments with diameter of **1**  Additional file 1: Supplementary Table 1. Primary antibodies used for immunohistochemistry in this study

Genes (8): IL10 IL12A IL17A IL17F IL2 TGFB1 TGFBR1 TGFBR2
Column: 12885_2021_Article_7891.nxml--Gene
Caption: previous evidences of active roles in lymphoma, cancer or modulation of the immune response [**1**]  Genes, single nucleotide variants and their biological rationale for inclusion in this studyIL12AIL2IL10TGFB1TGFBR1TGFBR2IL17AIL17F

Paper: PMC7919095
